Source: Rummagene, which extracts columns of genes from supplementary tables. Genes are given as human symbols even where the study used another organism, and not in the table's order.

Genes (6): MMP9, KDR, PTGS2, ICAM1, VEGFA, CCL2
Column: pharmaceuticals-15-01263.nxml--Cell_type

Paper: PMC9609228
